Source: Rummagene, which extracts columns of genes from supplementary tables. Genes are given as human symbols even where the study used another organism, and not in the table's order.

Genes (27): SACK1D, RUMY4, PIF1, H2BC6, BORA, KIF20A, PDE4B, RAD51, MCM6, GAS2L3, CENPE, SLBP, NEK2, MSH6, SYBU, MCM3, RASGEF1B, HELLS, CENPA, CCNF, UNG, CDC25C, PSRC1, MCM10, CCNE2, KIF18A, CDC6
Column: ADVS-11-2308879-s001.pdf-0-gene

Genes (16): KIF20A, MATR3, CDC20, KIF23, TOP2A, CCNE2, CKAP2, H4C3, TPX2, KPNA2, AURKB, HJURP, CCNB1, CDK1, VEGFA, GAS2L3
Column: ADVS-11-2308879-s001.pdf-1-gene

Paper: PMC11040366
